Gene lists read by software from the paper's tables and supplementary files (Rummagene). Names were converted to human gene symbols, whatever the organism studied; row order is not kept.

Genes (5): LZTR1 NCF4 NRAS RIT1 SOS1
Column: biomimetics-07-00190.nxml--Mix
Caption: water. Then, various levels of WGBNPs (2, 4, 6, 8, and 10%) were added. **Table 3**  Mix design proportionsFANCNCFEMNS2NS4NS6NS8NS10

Paper: PMC9680460
